Paper: PMC8211425
Source: Rummagene, which extracts columns of genes from supplementary tables. Genes are given as human symbols even where the study used another organism, and not in the table's order.

Column: fgene-12-625145.nxml--Variable
Caption: TCGA database. The detailed information regarding the associations of univariate analysis is provided in **Table 2**  Univariate logistic regression showing significant associations with 3-year mortality of OSCIGLV5-37IGHJ3IGHV1OR15-1PTF1AARID3CFREM2CLDN19CROCC2SPAG6MAGEA9BONECUT1SOHLH1Tumor residual diseaseAge
Genes (9): ARID3C, CLDN19, CROCC2, FREM2, MAGEA9B, ONECUT1, PTF1A, SOHLH1, SPAG6
